Paper: PMC11674722
Gene lists read by software from the paper's tables and supplementary files (Rummagene). Names were converted to human gene symbols, whatever the organism studied; row order is not kept.

Column: cancers-16-04249.nxml-Table_3-Mutation; cancers-16-04249.nxml-Table_4-Mutation; cancers-16-04249.nxml-Table_5-Mutation
Genes (8): DICER1, EIF1AX, GRN, HRAS, KRAS, NRAS, PTEN, TP53
